Paper: PMC7686794
Source: Rummagene, which extracts columns of genes from supplementary tables. Genes are given as human symbols even where the study used another organism, and not in the table's order.

Column: Table_1.xls-Table_1_Facial_dysostoses_panel-Gene; Table_2.xlsx-Table_2_FD_panel_intervals-Gene_Symbol
Caption: genetic disorders of craniofacial development, including FDs (patients 1.4, 1.6, 2–4, 6 and 7; **Supplementary Table 1**)  Click here for additional data file
Genes (37): PAX9 ALX4 LIFR DLX5 SRCAP DHODH EFNB1 PRKAR1A ZSWIM6 EVC2 ALDH1A1 BMP2 HDAC8 ALX3 BMP7 SF3B4 TCOF1 GNAI3 PAX1 FGFR1 DLX6 PLCB4 ALPL EVC DLX3 PDE4D FGFR3 EHMT1 POLR1D FGFR2 EFTUD2 BMP4 ALX1 ECE1 BGLAP GSC POLR1C

Column: fgene-11-580477.nxml--Gene_locus
Caption: normal extremities and acrofacial dysostoses (AFDs) with limb anomalies in addition to craniofacial malformations (**Table 1**)  Clinical classification of human facial dysostosesndTXNL4ATCOF1POLR1DPOLR1CDuplication 1p36.33Duplication 1q21.2-q22POLR1AEFTUD2DHODHSF3B4Microdeletion 16p13.3?EIF4A3EVC, EVC2
Genes (9): POLR1A EFTUD2 TXNL4A EIF4A3 SF3B4 TCOF1 DHODH POLR1C POLR1D

Column: Table_4.xlsx-Table_4_CS_panel_intervals-Gene_Symbol
Caption: (CS), was designed (Supplementary Table 3). Intervals sequenced for each gene were shown in **Supplementary Table 4**  Click here for additional data file
Genes (60): ERF ZIC1 EFNA4 SPRY1 SKI EDNRB MSX2 DPH1 WDR19 RUNX2 IL11RA CYP26B1 FGFR1 FGFR2 ALX3 SPRY4 MEGF8 PAX3 IHH SMAD6 SIX2 POR SF3B4 POLR1C ALPL SOX10 FREM1 IFT140 FIG4 ESCO2 EDN3 ALX4 TWIST1 WDR35 TTR BMP4 RSPRY1 NOG TGFBR1 P4HB ALX1 TCOF1 MASP1 RAB23 POLR1D FLNB EFNB1 IFT122 EFTUD2 FGFR3 DHODH RECQL4 SMURF1 IFT43 TCF12 IFT52 TGFBR2 GLI3 GDF5 MITF

Column: Table_3.xlsx-Table_3_Craniosynostosis_panel-Gene
Caption: to be involved in the development of craniofacial malformations, particularly craniosynostosis (CS), was designed (**Supplementary Table 3**)  Click here for additional data file
Genes (61): DPH1 EFNA4 MEGF8 MSX2 EFTUD2 SMAD6 GDF5 ALPL FGFR1 RAB23 ERF FREM1 TWIST1 DHODH SOX10 ALX3 SPRY4 NOG EDNRB BMP4 SIX2 WDR35 EDN3 FLNB RUNX2 POR TCOF1 IFT52 PAX3 RECQL4 TTR SKI CYP26B1 TCF12 IFT140 IL11RA IFT43 SF3B4 GLI3 EFNB1 WDR19 SPRY1 TGFBR2 TGFBR1 ZIC1 RET FGFR2 POLR1C ALX4 ALX1 SMURF1 MASP1 MITF P4HB FGFR3 IHH FIG4 ESCO2 POLR1D RSPRY1 IFT122
